Paper: PMC10687422
Gene lists read by software from the paper's tables and supplementary files (Rummagene). Names were converted to human gene symbols, whatever the organism studied; row order is not kept.

Column: fendo-14-1279205.nxml--Gene_name
Caption: by Dingguo Bio Co. Ltd, Shanghai, China. Sequences used for qRT-PCR were shown in **Table 1**  Primer Sequences for qRT-PCR11βHSD111βHSD25α-reductase5β-reductaseABCG5ABCG8BSEPCYP11A1CYP11B1CYP11B2CYP17A1CYP21A2CYP27A1CYP7A1CYP7B1CYP8B1FGF15FGFR4FXRGAPDHGRαGRβHMGCRHNF4αHSD3B1LRHNPC1L1NTCPSHPSREBP2
Genes (21): GAPDH, SLC10A1, ABCG5, CYP7A1, CYP17A1, SREBF2, CYP21A2, NPC1L1, HSD3B1, ABCB11, NR1H4, CYP11B1, CYP11B2, HMGCR, FGFR4, CYP27A1, NR0B2, CYP11A1, CYP7B1, CYP8B1, ABCG8
